Paper: PMC7445252
Gene lists read by software from the paper's tables and supplementary files (Rummagene). Names were converted to human gene symbols, whatever the organism studied; row order is not kept.

Column: 41598_2020_Article_70514.nxml--Gene
Caption: meningiomas, we utilized publically available microarray datasets from 2 GEO studies (Affymetrix Human Genome U1**3**)  Correlation of mRNA expression with PD-L1 in two GEO meningioma data sets (n = 97)*PDCD1RELBNFKB2CTLA4CA9VEGFASTAT3PDCD1LG2B cells memoryEosinophilsNK cells activatedT cells follicular helperT cells CD8Dendritic cells resting
Genes (8): RELB, PDCD1LG2, STAT3, PDCD1, NFKB2, CA9, CTLA4, VEGFA
